Paper: PMC10981809
Gene lists read by software from the paper's tables and supplementary files (Rummagene). Names were converted to human gene symbols, whatever the organism studied; row order is not kept.

Column: 12985_2024_2344_MOESM1_ESM.docx-0-Antigen
Genes (16): CCR6, CCR7, CD19, CD24, CD27, CD28, CD38, CD4, CD40, CD80, CD86, CTLA4, CXCR3, CXCR5, ICOS, PTPRC
